Paper: PMC3474284
Source: Rummagene, which extracts columns of genes from supplementary tables. Genes are given as human symbols even where the study used another organism, and not in the table's order.

Column: JST2012-204236.pdf-0-ARAF
Genes (34): MAP3K4 CDK4 MAPK11 MAP2K2 EGR1 CDKN2B MYC ETS2 CCND3 JUN ELK1 HSPA5 COL1A1 MAP2K1 MAP2K4 MAP4K1 FOS CCND2 E2F1 MAPK13 MAPK1 CDKN1C MAP3K1 CCND1 EGFR CCNB2 KSR1 MAP2K5 MAPK3 GRB2 DLK1 MAPK7 MAX RAC1

Column: JST2012-204236.nxml--Symbol
Caption: with a functional IGF-IR (scrambled siRNA; siScr), compared to those groups under siIGF-IR conditions (**Table 1**)  Differential MAPK-related gene expression in uterine leiomyoma (UtLM) cells with scrambled siRNA (siScr) or IFG-IR silencing (siIGF-IR) followed by E2 treatmentnumberARAFCCNB2CCND1CCND2CCND3CDK4CDKN1CCDKN2BCOL1A1DLK1E2F1EGFREGR1ELK1ETS2FOSGRB2HSPA5JUNKSR1MAP2K1MAP2K2MAP2K4MAP2K5MAP3K1MAP3K4MAP4K1MAPK1MAPK11MAPK13MAPK3MAPK7MAXMYCRAC1
Genes (35): EGR1 MYC MAX CCND2 MAP4K1 MAP3K4 MAP2K4 MAPK11 ETS2 CCND3 CDK4 MAP2K1 ELK1 ARAF CCNB2 GRB2 COL1A1 RAC1 HSPA5 MAP2K2 E2F1 MAPK3 CDKN1C DLK1 MAPK7 MAP2K5 CCND1 CDKN2B MAPK13 JUN FOS MAP3K1 EGFR KSR1 MAPK1
